Paper: PMC11906876
Source: Rummagene, which extracts columns of genes from supplementary tables. Genes are given as human symbols even where the study used another organism, and not in the table's order.

Column: 41467_2025_Article_57757.nxml-Table_1-Gene
Genes (9): RAD23B, RGS1, HLA-DRB1, AQP9, HLA-B, SDHAF1, PRPS1L1, LAMTOR3, KLLN

Column: 41467_2025_57757_MOESM1_ESM.pdf-0-Protein
Genes (40): GJB2, FOXK2, CUL4B, GH1, LRP8, DDX3X, BTK, MEN1, AP4M1, MIB1, CDKL2, CTSV, CRYGB, EPHB2, CPB1, ATM, CD1C, GBP1, ACVRL1, AR, HNF1B, AGR3, MMP8, LCK, AKR7A2, IL18RAP, GIPR, LDLR, EZH2, BMPR2, KIF5A, ICAM3, AMY2A, ACTN3, ACTN4, MCOLN1, AKT3, GALK2, CRYZ, GCK

Column: 41467_2025_57757_MOESM1_ESM.pdf-1-MSH3
Genes (40): TNPO1, SULT1C2, TYMP, SEC14L3, PPP3CB, REG3A, TNFAIP3, RARB, TOP1, PTEN, TYK2, STAT1, RBPJ, RPS6KA3, RPAP3, SERPINC1, VCP, TFRC, POLG, TRAF3, NF2, UBA2, MYH7, RAD21, SPAST, PAH, OGFOD1, TNNI3K, NRAS, TP53, NSUN2, ZMYND11, PTPN11, NFKBIA, SLC2A1, PADI4, NUDT14, PARK7, TBL1XR1, SGSH
